Paper: PMC4511863
Gene lists read by software from the paper's tables and supplementary files (Rummagene). Names were converted to human gene symbols, whatever the organism studied; row order is not kept.

Column: srep12393.nxml--Unnamed_1
Caption: The top 30 DEGs identified in this study are shown in **Table 1**  The top most significant differentially expressed genes in our meta-analysisSymbolNEUROD6ZCCHC17PPEF1C1QAMANBALBDNFCRHITPKBFAM211AFKBP5MS4A6APCYOX1LDUSP4TM7SF2SEMA3FTRIP10LHFPL2NREPARF5ST6GAL2GPCPD1DOK3KCNF1NFKBIAST8SIA5NUPR1DPH2CCKBRLATS2HIST1H2BD
Genes (30): ARF5, BDNF, C1QA, CCKBR, CRH, DOK3, DPH2, DUSP4, FKBP5, GPCPD1, H2BC5, ITPKB, KCNF1, LATS2, LHFPL2, LRRC75A, MANBAL, MS4A6A, NEUROD6, NFKBIA, NREP, NUPR1, PCYOX1L, PPEF1, SEMA3F, ST6GAL2, ST8SIA5, TM7SF2, TRIP10, ZCCHC17
